Gene lists read by software from the paper's tables and supplementary files (Rummagene). Names were converted to human gene symbols, whatever the organism studied; row order is not kept.

Genes (1744): LIPF, LGI1, COL1A2, C4BPB, SERPINA7, CDNF, KLK14, TAC4, CRHBP, IL21, CHRD, LTBP4, ERAP2, CA10, CST1, ARSF, A1BG, NMB, FUT6, RPTN, CSF2RA, CXCL10, ITIH1, RARRES2, PTX3, CRB1, IFNL1, KIR2DS4, GDF9, CFC1B, TGFB2, DKK3, GAL, IL20, THPO, PLA2G7, TNN, CILP2, IGFALS, IL23A, RBP4, VCAN, NXPH2, TNC, CST9, RGMA, UTS2, KLK8, THSD7A, TGM2, CNMD, IL9, LRG1, IL22RA2, CTHRC1, EGFL6, GPR15LG, HPSE2, CNDP1, ANOS1, APOE, AMN, C1QTNF6, IL37, C18orf54, GPHB5, LAMA3, MASP1, SFN, FGA, IGFBPL1, DEFB126, C2orf66, UCN2, DEFB115, ADAMTS3, C5, CGB8, GDF11, COL11A2, CUTA, PTPRZ1, SPP2, ARSI, GLB1L2, DEFB124, AGER, NRG3, LIPI, MMP12, RNASE7, COPA, KLK9, PRR4, APOC4, NELL2, FGF6, ANGPTL1, S100A8, MSTN, ADM, TREML4, HTN1, CP, IFNA21, S100A12, SPRR2A, HAPLN1, C1QBP, CXCL6, FDCSP, EDA, METRN, THBS2, MFAP2, ADCYAP1, CER1, PCDHA10, ADAMTS7, DCD, AMY1B, TGFB3, PSG3, C9, SFTPB, WFDC11, CRISPLD1, ADAMTS17, SERPINA5, SPESP1, CXCL14, PCSK5, REN, VWA5B1, ITIH2, RNASE11, OXT, COL6A5, SLITRK1, COL10A1, CXCL12, IMPG1, KRT10, IL4, PCSK6, CSF2, RELN, ZBED3, PRB4, WFDC9, PON1, CCL3L1, CHAD, IFNG, LYZL4, EFNA1, GPI, ZPBP2, INSL4, LCN6, CSTL1, WNT10B, VIP, CPB1, THNSL2, PPBP, IZUMO4, LOC102724971, LCN10, FSTL3, TNFSF10, SBSN, EFEMP1, CXCL8, LCN8, CTF1, CGB3, B2M, WNT7A, FBLN5, FGF8, NETO1, IAPP, LHB, SRGN, LCAT, CHI3L1, ART5, EGFLAM, CSHL1, CFI, CCL26, FGF18, DKK1, R3HDML, SERPINB1, CCL25, CRTAP, ELANE, LILRA2, NTS, PDGFC, LACRT, CSH1, AZGP1, HMGB2, MATN2, SBSPON, APP, FUCA2, ADAMTSL2, REG4, PI3, CFP, C1QTNF3, IGFBP3, IFNK, S100A7, TPSAB1, TSHB, PRB1, LGALS1, OTOL1, GAST, APOD, SPINT1, JCHAIN, GUCA2B, PGA3, PLTP, PRSS58, IL33, CCN5, CELA2B, LALBA, CCL17, THSD4, CPQ, FETUB, GDF1, CLEC3A, SNED1, NPIPB7, RSPO3, EDN1, NTF4, LY6K, OTOR, MBL2, NID1, INHBC, APOL1, B3GAT1, NECTIN1, PIGR, APLN, TNFRSF25, SMIM20, FSTL1, GDF3, RNASE1, SPINK5, OIT3, FCER2, TXNDC16, COL3A1, COL20A1, TECTA, APOC1, GHRH, TMPRSS11E, RETNLB, PTK7, PRSS37, FGF20, PTN, IGLON5, COL17A1, ADAMTSL4, CCER2, FBLN1, C4A, LILRA5, PODNL1, DEFB104A, SFRP5, CETP, CCL11, UCN, ACAN, DHH, SELENOP, INS, MAMDC2, NPPC, HDGF, DNASE1, CGB2, EPPIN-WFDC6, ANGPTL7, COL26A1, PDGFRL, PENK, CA6, DEFB131B, MMP1, SLURP1, PRSS48, CPXM1, ASGR1, HTRA3, EDDM3A, ERBB3, CXCL13, PAPPA, PRADC1, DEFB1, APCS, ISM1, TNFSF14, LAD1, ENAM, LCN1, FOLR3, CILP, STC2, CCDC80, CCL18, DEFB116, AMELY, BTD, THEM6, LOX, WNT3, TEX101, ADAM28, CYTL1, VEGFD, SEMG2, GFOD2, AMY2A, FCN3, GHR, PSAPL1, ADAMTS13, CCN6, F2, CFHR5, ABI3BP, PI16, SPINK4, RLN3, A2M, TNFRSF18, DEFB121, COL19A1, NRP2, PRSS38, TIMP3, EFEMP2, SCUBE3, EMILIN3, BMP5, MATN1, FCRL5, GSN, CCDC126, KLK11, IL1A, CHL1, NAXE, NPW, VWC2, MMP13, GDF15, CXCL1, RTBDN, SERPIND1, RNLS, CST4, SMIM31, PI15, GREM2, DEFA1, PRSS27, MUC16, DEFB104B, FGF23, IFNW1, PLA2G2C, SIGLEC6, APOA5, FGF19, TREM2, GLT1D1, IL36RN, CRLF1, PRELP, OLFM1, DEFB110, NDNF, PF4V1, AMY1C, NECTIN4, MTCL2, WNT8B, IL27, SCGB1D1, EDIL3, IL7, TFPI2, C1QTNF9, AFP, SPINK9, VWC2L, CFB, OPRPN, JAM3, OSTN, CD14, CD163, KCP, AGGF1, SST, FGF5, GH2, GNRH1, F13A1, IGFL2, RNASE4, AMH, SPACA3, ALB, PGLYRP3, PLA2G2D, NOG, GASK1A, CCL1, ISG15, INHA, MET, PSG11, APOA1, PLA2G2E, PRSS33, PLGLB1, FNDC1, SFRP4, FBN1, PRL, BMP8B, INHBB, NRCAM, NXPE4, FOLR2, ADGRE3, ACP3, BMP15, ARTN, FBN2, DEFA3, IHH, MMP26, MUC13, KLK12, TGFBI, ZPBP, IL31, DMP1, ANGPTL5, THBS4, MATN3, C1QTNF8, CBLIF, FAM180B, OBP2A, SIRPD, SERPINE2, FGFR2, TINAG, NOTCH2NLB, PCDH12, ENHO, HMCN2, MUC20, SFRP1, SCGB1C2, SEMA3E, MLN, FCN1, VSTM1, DHRS7C, CFC1, LGI4, ADM5, ADAM12, C4B, PINLYP, COL9A1, OLFM4, ENPP2, MMP2, PSG6, IFNL4, MXRA7, LGALS3BP, PATE2, MYOC, SEMA3C, SERPINA4, WNT3A, FGF4, TCN2, CRP, GNRH2, ASPN, VEGFA, C6orf15, XYLT2, MUC4, PRSS1, MUC5AC, C6, CHIT1, RLN2, MATN4, TMEFF2, SPINK8, PLA2G12B, ADAM23, EREG, LPO, SERPINI1, LBP, IL36B, ZP4, OOSP2, ADAMTS10, ADAMTS4, IFNA10, APOO, SDC1, PIBF1, OLFM3, ADGRE5, INSL3, NPPB, PLAU, COLEC11, KAZALD1, C1QTNF5, SCGB1A1, WFDC10A, LOXL4, PTH, TULP2, CRHR2, CLCF1, ITLN1, FREM3, LAMB2, RNASE13, PRAP1, AHSG, DEFB132, ODAPH, MGAT4A, DPP4, HHIPL2, PILRA, GFOD1, LRCOL1, INSL6, DEFA1B, CCDC134, GDF10, IFNA16, PVR, NRG2, SEMA3A, PRSS23, IFNB1, CRH, DAND5, IGFBP7, OAF, SLPI, PNOC, CSF1, PPIB, MUC7, NXPH4, S100A4, CPAMD8, HPX, SCT, COL24A1, CD40LG, LYG2, OTOS, APOL4, ADAMDEC1, MMP24, FSTL4, CGA, CCN3, TGFBR3, C1QTNF12, EPDR1, TNFRSF11B, COL4A1, VWA7, LYG1, ISM2, FGFBP3, GFER, ADAMTS9, CALCA, RS1, ITGBL1, WFDC6, APOA2, ALKAL2, ADAMTS16, C1QL4, CCL7, AOAH, DEFB114, CXCL9, IL11, AFM, HGF, NXPE3, ADAMTS15, CGREF1, PLAC1, FAM177A1, VASH2, GDF2, TSKU, HMGB1, MIA, TINAGL1, KLKB1, APOM, ALCAM, KLK1, IL6ST, TOR2A, CDCP2, OTOG, APOA4, IL12A, S100A9, AADACL2, HHIP, SFTPA2, IFNA5, CELA2A, IFNA13, MMP25, PGLYRP2, RNPEP, VSTM4, PLA2G2A, HAMP, NRG1, OVGP1, SPARCL1, MMRN1, PCOLCE2, VASH1, MYDGF, SCGB1C1, CST11, PGA4, NAMPT, PDGFB, AZU1, PCSK1, VTN, IMPG2, CSH2, MMP7, RLN1, IL17RA, C7, CREG2, CLEC18B, DEFB127, BPIFB1, BTC, OVCH2, FGF3, NXPH3, IGF2, CCL21, EDN3, GDF5, NPTX2, PM20D1, LY96, HLA-E, HAPLN2, TAFA1, PLA2G12A, FGFBP1, IL4R, RBP3, DCN, AMY1A, OTOA, SERPINA11, LEFTY2, SPINK14, RSPO2, GLIPR1L1, WNT2, BTBD17, MMP10, SEMA3D, LOXL2, CELA1, AMBN, PKDCC, VMO1, PROZ, DEFB134, DEFB4A, FCGBP, CPN2, DIPK2B, SPINK6, PSG9, SMOC2, EMID1, MUC5B, TECTB, COL4A2, IL17C, C3, ITLN2, FMOD, SEMA3G, ANGPTL2, CALCB, DHRS11, C1QL2, IGFBP5, IFNA1, PPIA, RNASET2, SFTPD, CPZ, SEMA3B, CST2, NTN4, IL1RN, BMP4, MXRA5, ANGPT2, DEFB129, IGLL5, CES4A, BMP7, TMPRSS4, WNT10A, CCL4L2, AKR1B10, HRG, OPTC, CLEC11A, COL14A1, LYPD6, BPIFA1, C1QA, GC, OLFML2B, IL22, MANF, FAM180A, VEGFB, PGLYRP4, C8G, INHBE, PAPLN, NENF, CELA3B, DEFB119, GRP, EQTN, TNXB, NPB, PTX4, DEFB103B, CSN2, GPX6, IL38, ADIPOQ, MASP2, INSL5, F11, WNT2B, TAFA4, IFNA6, SECTM1, PAPPA2, ADAM9, CPA1, CCDC3, COL4A4, IFNE, IFNL3, COL4A3, CGB5, COL12A1, PATE3, PRB2, GALP, SERPINA10, C1QL3, CFD, SCGB2B2, QSOX1, NAPSA, FOLR1, ENPP3, ANGPT4, LYZL1, TNFRSF1A, THBS3, COL11A1, PGLYRP1, F3, PNLIP, LIPG, BPIFB2, PYY, GCG, FNDC7, XCL1, CCL5, OVCH1, ENDOU, KLK10, NGF, LTBP3, CARTPT, MPEG1, TNF, F10, DKK2, HSD11B1L, MFAP5, CPA2, WNT9A, ITIH5, ANXA2, C1QTNF9B, PON3, CTSD, ADAMTS19, TFF2, ANGPTL8, CLEC18A, PRSS53, COL4A5, PDCD1LG2, LTBP1, WFIKKN2, SPATA20, DNASE1L3, CAMP, CST3, CKLF, LOC102723407, BGN, EMC10, SPINK7, CST8, FAM3B, ORM2, KERA, FAS, ENDOD1, HPSE, DIPK2A, RETN, PPY, VASN, OSM, IL2, C1S, FRZB, COL6A6, CD48, PGA5, NT5DC3, PSG1, NDP, DEFB136, NOTUM, WNT5A, ERAP1, FTCDNL1, IL10, IGF1, CBLN1, C8B, EPPIN, TAFA5, SSC4D, TSLP, CLCA1, DHRSX, FAP, ACRV1, ECRG4, CLPSL1, ANXA1, IGFL3, APOC2, HHIPL1, BCHE, MMP17, SCGB3A2, NOTCH2NLA, DEFB107B, TMPRSS2, ERVMER34-1, IL16, EYS, MMP20, WNT9B, PRTN3, PRG2, IFI35, WFDC8, OOSP3, SPAG11B, SPINK13, COL6A1, CGB1, AOC1, LAMC3, ANGPTL3, APOC3, CST7, EDDM3B, LIPN, VEGFC, ULBP2, CXCL2, IGIP, ITIH3, PLAT, LUM, BMP3, PLA2G5, SERPINA3, LAMB4, GPX3, ARSK, GHRL, HTRA1, GREM1, SLIT1, FGFBP2, CLU, LAMC2, F9, IFNA14, RNASE10, CCN1, INS-IGF2, RNASE8, FGF10, CEACAM16, C8A, PCDHA1, GLDN, LAMB3, NID2, LYZ, FAM20A, OTOGL, COL1A1, SAA4, ADAMTSL5, MMP16, LYZL6, COLEC10, COL5A2, NPC2, VWA3A, ADGRF1, PAM, FGF22, PRSS35, FAM24A, NOTCH2NLC, TCN1, PROK1, TNFRSF6B, INHBA, IL6R, BPIFC, PSG7, CCL20, MFAP4, ECM2, COL22A1, PAMR1, UCMA, CPXM2, CFHR1, TNR, CGB7, PSG8, DRAXIN, CORT, AMBP, NUCB2, BPIFB4, CCBE1, FBLN7, CHSY1, SEMA3F, SFTPC, UCN3, VGF, HP, COCH, CHI3L2, CRTAC1, ADAMTS2, S100A13, TSPEAR, FAM3C, POLGARF, CPA5, NRP1, HLA-G, PRSS8, PDGFA, TAC1, REG1A, IL5, METRNL, ORM1, IL13, PATE1, TFRC, COL9A3, IL36G, ACE, SERPINF2, DKK4, CBLN2, FN1, CES5A, REG1B, CCL3, CD44, PSG5, MUCL1, BMP6, PRH2, CREG1, TEK, MAPT, CA11, TNFSF11, BMP1, SAA1, CPA3, SAA2, CELA3A, TNFSF12, ARSJ, DEFB131A, MMP11, TFPI, GNLY, MMP3, ST6GAL1, C14orf93, PSG4, GUCA2A, IGFBP6, TTR, NPFF, BRINP3, DEFB130A, SPINT4, SPOCK2, C22orf15, EMILIN1, ADAMTS8, COL21A1, DEFB113, CTRL, LPA, DEFB106B, HBEGF, CXADR, COL7A1, IL34, BMP8A, C10orf95, CCL14, CCL23, DMBT1, FCGR3B, TLL1, MMP21, SERPINA6, IL25, SMPD1, SERPINF1, IL4I1, DEFB105A, RNASE6, DHRS4L2, ABO, NXPH1, ZP1, ACP7, CXCL5, CPA4, CCN4, WFDC5, ALKAL1, GH1, ACRBP, HYAL3, TF, GIP, RAET1G, RSPO4, LGI2, EPYC, SERPINA1, MSMB, MFGE8, DPP7, LCN15, SFTPA1, IL1R2, PATE4, WFIKKN1, LAMA2, SPOCK3, SLAMF1, CXCL17, NPVF, COL15A1, SPACA5, VIT, DEFB109B, REG3A, ITIH4, FGG, DKKL1, ISLR, C5orf46, PRSS57, CHRDL2, GZMB, TGFBR2, HPR, ENTPD6, LIPC, CLEC19A, DEFB130B, SCN1B, CBLN3, ANG, LYZL2, ELSPBP1, CPB2, TFF3, CLPS, DEFA5, CCN2, SLIT2, KLK2, WFDC3, BPIFA2, TTC9B, C1QTNF4, ITM2B, LEP, CCL8, NMS, SRPX2, SRPX, DEFB135, ECM1, FGF16, EPO, BDNF, LGALS9, BPIFB3, TNFSF13, SCGB1D2, IL18BP, NMI, FASLG, SMOC1, KNG1, KLK6, MUC6, AGRP, NMU, ITIH6, ADAMTS18, METTL24, NUCB1, LAMB1, CX3CL1, AOC3, FCN2, IGFL4, COL28A1, CEMIP, WNT6, EPCIP, SCPEP1, PLAC9, DEFB105B, SPINK1, PNLIPRP1, TNFSF15, C1QTNF2, LPL, HYAL1, PRSS36, SERPINE3, TLL2, C2, GZMH, ACR, LIPH, HCRT, ADAMTS6, DEFA6, SPACA7, EGFR, CFHR4, GP2, COL9A2, FGL2, OLFML3, IL19, CMA1, BMPER, LTF, MMP28, OGN, NTN5, PRSS12, IL36A, NBL1, LCN12, COL16A1, XCL2, PRSS16, ADGRB1, CFHR3, WNT4, GZMA, PEBP4, SPOCK1, ENTPD5, PZP, CD160, PLA2R1, WNT1, PCDHA6, PCOLCE, CCL2, FGFR3, CLUL1, NRG4, PRSS2, IL11RA, PGF, BRINP2, ART4, POSTN, UTS2B, CXCL11, ZP3, C1QTNF1, TGFB1, EGFL7, NPTX1, HABP2, F13B, HMSD, WDR25, IL15RA, C17orf67, IFNL2, SCGB2A1, PCSK1N, IL15, CSN1S1, OLFML1, RSPO1, NPY, SPACA5B, SPINT3, DEFB125, PRSS3, SFRP2, SOST, KLK13, WFDC13, CPA6, TNFRSF1B, DEFB128, COMP, CCL4, CDSN, FBLN2, PLA2G1B, SMR3B, OLFM2, GPX7, CRISP2, IL1RAP, KLK5, CCL16, C6orf120, CSN3, EPGN, SERPING1, NPS, F12, SEMG1, SLURP2, GZMM, UMOD, PTPRS, CFHR2, SPP1, PMCH, GATD1, CCL24, RSPRY1, CD5L, DEFB118, FGF2, SPARC, CTRB2, LCN2, GKN2, SLIT3, WNT5B, TWSG1, PROC, MMP8, GPHA2, GDF7, MEPE, LUZP2, PLA2G10, FGF9, NODAL, NPPA, C1RL, F7, WNT16, SERPINI2, IGFBP1, IDE, BPIFB6, CXCL16, ADAMTS1, LEAP2, TPSB2, IL12B, NPNT, CCK, WNT8A, ASIP, COL8A1, EDDM13, TGFA, ESM1, LGI3, STATH, PTHLH, POMC, LIPK, PRXL2A, SCRG1, NTF3, ADCK1, SCGB1D4, TREM1, PRSS22, XYLT1, SMPDL3B, CHRDL1, DEFB103A, CST9L, SERPINC1, SERPINA12, NELL1, FCMR, PCSK9, C4BPA, CXCL3, LAMC1, CD55, SPMIP8, LY6G5C, MZB1, BCAN, LY86, IFNA7, F8, FAM3D, CST5, LYPD8, CRISPLD2, SSC5D, FAM3A, FLT4, LTA, SCUBE1, SDC4, CD6, WNT7B, DHRS13, CD300H, TNFAIP6, CCL13, CTRC, LAIR2, ADAMTS5, LAMA1, TFF1, GDF6, HAPLN4, FGF17, ANKDD1A, LCN9, A2ML1, COL18A1, MAN2B2, NRN1L, EFNA4, IL26, LGALS3, NTN3, CD40, MMRN2, AMY2B, ADAMTS14, CR1L, CFH, PRR27, LIPM, C1QTNF7, CEL, CTSB, FAM20C, IFNA17, AMELX, FST, C1QB, IL33R, APOB, GRN, IL17A, TAFA3, COL6A3, HHLA1, LRRC17, PRLH, FGB, COL27A1, SCGB3A1, CCL22, GKN1, FGF7, SPAG11A, C16orf89, PCSK2, C6orf58, KRTDAP, ENPP1, COL5A3, CCL28, KIAA0319, SCUBE2, FSTL5, FLT3LG, APELA, COL5A1, BPI, TNFSF13B, CYB5D2, ANGPTL4, ATRN, CRISP1, C1orf56, IL32, MDK, ZG16, SERPINE1, IL17B, RNASE12, DEFB4B, BSPH1, IL3, SCG2, SHBG, LDLRAD2, ADAMTS20, PF4, ADAMTSL3, SPON1, NHLRC3, C1orf54, WFDC1, EMILIN2, CTRB1, LAMA4, WFDC2, DEFB123, IFNA2, DEFB106A, TIMP4, COL4A6, PLA2G3, OOSP4A, PROS1, FREM1, COLQ, IL6, PTH2, TIMP1, AGRN, ERFE, FGL1, APOH, AGT, VSTM2A, MIF, HSPG2, IL24, COL6A2, MISO1, LAMA5, NCAM1, GAS6, C1QC, NTN1, OMD, DEFA4, VWDE, ADGRG1, PSG2, CHADL, SPINK2, CCL27, PODN, DEFB108B, VWF, SORL1, HMCN1, IGFL1, CCL15, GPX1, GPLD1, IL17F, SOD3, PROK2, PRSS51, PLOD3, PGC, WNT11, KLK4, SMPDL3A, RNASE3, C1QL1, PDGFD, MEP1B, PXDN, FKRP, GZMK, OBP2B, OOSP4B, GLB1L, HTRA4, KLK7, CBLN4, TRH, PRG3, C15orf61, LOXL1, CNTN2, LECT2, IL40, RNASE9, MGP, DNASE1L2, MUC1, FLT1, ZP2, LY6G5B, VWA2, BMP2, CLEC18C, PDYN, PSPN, BPIFA3, QRFP, ADAMTS12, IBSP, DSPP, KL, ADA2, F5, ANGPT1, PAEP, VWA1, BGLAP, CNBD1, AIMP1, NRTN, ADM2, AMTN, DMKN, GDNF, ANGPTL6, MSMP, IL18, PTGDS, WFDC10B, ELN, TUFT1, SOSTDC1, ZG16B, KISS1, PRSS54, IFNA4, SMR3A, IGSF10, IL1B, DEFB107A, LRP8, SHE, COL2A1, SPX, IGFBP2, NICOL1, FGF21, AVP, FCGR3A, LOXL3, SPON2, THBS1, IFNA8, SFTA2, SVBP, ABHD15, OLFML2A, FBN3, MEGF6, OC90, COL8A2, LIF, BMP10, FSHB, CLPSL2, CCL19, PLA1A, WFDC12, HAPLN3, CRIPTO, GLTPD2, QPCT, FGF1, IFNAR2, NCAN, HGFAC, WIF1, CATSPERG, ACE2, AEBP1, PON2, ADAMTSL1, PSORS1C2, DPT, MST1, PCYOX1L, RNASE2, CT55, TIMP2, IGFBP4, EBI3, REG3G, IL1R1, PNLIPRP3, IGLL1, PIP, CPN1, IL17D, SCGB2A2, MMP19, LEFTY1, CRISP3, CST6, STC1, VSTM2L, PRB3, TAC3, SERPINA9, SCG5, KLK15, PRG4, ERVH48-1, CLEC3B, LTBP2, MMP9, HTN3, SCG3, VWCE, PLGLB2, TG, PLG, KLK3, GPX5, EGFL8, CSF3, SOFU1, EDN2, APOF
Column: mmc2.xlsx-HPA_database-Unnamed_3

Genes (11): VIT, NAV2, CCDC80, COL14A1, KAZALD1, TNC, ADAMTSL4, VWA1, ECM2, VWC2, EGFLAM
Column: mmc2.xlsx-HPA_database-Unnamed_6

Genes (559): MMP14, ADAMTS12, ADAMTS15, COL1A1, FBLN1, MMP17, MATN4, CCBE1, ANGPT4, ITIH5, MATN1, CTSG, PRELP, MMP2, COL4A4, PTX3, MARCO, SMOC2, ANGPTL1, LAMA5, CSTB, F7, SPOCK2, PRSS1, TPSB2, COL2A1, ADAMTS6, COL1A2, GPLD1, LTBP4, MMP26, IGFALS, MUC5AC, VWA1, SERPINB8, ANGPTL3, WNT7A, RARRES2, SERPINE2, RTBDN, GLG1, VWA2, FGB, LTBP1, FGF1, MMP19, ECM2, EMILIN2, THBS1, F9, ENAM, ELANE, COL8A1, CCN1, C1QC, S100A4, GPC2, HPX, FBN2, ADAM19, ECM1, HSD17B12, ITIH2, FCN2, P3H2, CBLN1, APOA4, FBLN2, LINGO4, TINAG, MDK, LTBP3, SERPINE1, LUM, SSC5D, MMRN1, ZP1, COL26A1, IGFBP7, HAPLN4, BMPER, NCAM1, ELFN2, SULF1, WNT3, LRRC15, CPA3, MMP20, THBS3, FGA, THBS2, MUC17, ANXA1, IHH, ANXA5, MFAP2, ANOS1, BGN, CTSF, ANGPTL2, LEFTY2, PRSS2, CCN5, SLPI, ANGPTL4, COL9A1, CTSZ, MMP1, COL28A1, ITIH4, ADAMTS18, ZP4, OTOG, CRISP3, A2M, ADAMTS5, COL7A1, RELN, SPARCL1, ACHE, COL9A2, APOC3, ERBIN, SDC2, FBLN5, RBP3, COL5A1, CDON, MMP27, CILP, HPSE, INHBE, F13A1, COL4A2, COL22A1, COL18A1, CTSB, VASN, ADAMTS14, SERPINC1, C6orf15, TIMP2, FREM3, ELN, ADAMTS8, UCMA, ADAMDEC1, TGM2, FGG, MMP11, LRRTM1, DCN, LAMB3, DPT, TECTA, LMAN1L, TLR3, EMILIN1, NYX, MMP3, NID2, NDNF, COCH, PLOD3, CHADL, NCAN, COL27A1, POSTN, VWF, WNT2, COL4A1, S100A7, IGFBPL1, F12, APLP1, LAMB2, PODN, GPC5, WNT2B, ANXA2, EFEMP1, TGFB2, FCGBP, ALPL, COL6A5, MXRA7, OLFML2B, SEMA3B, KNG1, APOH, FGL1, COL15A1, MFGE8, TIMP1, HDGF, CBLN4, COL6A3, MMP12, THBS4, CTSH, ADAMTSL3, ADAMTS3, WNT4, SERPINB1, RTN4RL1, GPC4, BCAM, ANXA11, EGFL6, FGFBP3, LRIG3, BMP7, C1QB, LRRC24, CXCL12, GP1BA, TIMP3, APOA1, PRG4, MARCOL, COL9A3, F3, LAMC1, ANGPT1, MATN3, SEMA7A, AGT, MEPE, EDIL3, ADAMTS2, PF4, DST, MMP21, PRTN3, MMP16, PLG, MMP15, EGFLAM, FREM2, COL11A2, DEFA1, OMD, AMELX, OC90, HRG, LRRC3C, SMOC1, COL5A3, COL6A6, FBN1, LRIG2, LAMA1, COLQ, COL4A5, COL6A2, PDGFB, LAMA4, CLEC14A, NPNT, CTSD, ASPN, RTN4RL2, CCN3, LGALS3BP, CTSL, CD151, CTSS, KERA, HSP90AA1, FCN3, MFAP1, FLRT3, FBLN7, SERPING1, MMP28, APCS, SBSPON, CDH2, LAMA2, TGM4, MMP25, SPARC, COLEC12, ADAMTS1, WNT5A, FLRT1, ADAMTS16, TNR, MGP, CASK, IMPG2, PCOLCE, CMA1, CCN6, OTOGL, COMP, NPPA, PKM, LAMB4, MUC4, CSPG4, LRRN2, LGALS3, WNT6, FGFR2, COL4A3, OPTC, L1CAM, HRNR, DMBT1, CCN4, WNT11, GPC6, APOE, F2, LGALS9, HMCN1, CCDC80, OLFML2A, C1QA, COL21A1, ABI3BP, ZP2, TIMP4, ORM2, SERAC1, FBN3, FCN1, MMRN2, LRRC3B, SFRP1, SRPX, SERPINF1, COL5A2, ADAMTS17, LGALS1, ZG16, SERPINA3, LRRN3, PZP, ANGPTL6, CTHRC1, ANXA8, SFRP2, PCSK6, HMCN2, TGFB1, LOXL4, ADAMTS9, SHH, FN1, COL4A6, ITIH1, LOXL1, NTN4, DSPP, TNXB, HAPLN1, P3H1, MMP7, IMPG1, COL19A1, TFPI2, FRAS1, MMP24, BCAN, TNFRSF11B, SERPINA5, SERPINB6, LAD1, VTN, ELFN1, ADAMTS19, SPN, LRRTM4, GFOD2, FREM1, CLC, ADAMTS7, CCN2, EYS, COL20A1, AZGP1, VEGFA, ADAMTS4, SDC3, LRRN1, EFEMP2, TNN, COL10A1, RELL2, CALR, PRG3, ADAMTSL4, GREM1, PTPRZ1, ADAMTS13, VIT, COL6A1, TRIL, MMP9, ANXA9, ANGPTL5, TINAGL1, SOD3, ANXA4, TGFBI, MMP23B, MYOC, MFAP4, IL7, HSP90B1, ANXA6, S100A6, ANGPT2, COL13A1, GDF10, PLSCR1, SNED1, ADAMTS20, AMTN, COL8A2, LOXL2, IFNA2, CD180, CRISPLD2, COL16A1, ORM1, CPN2, PSAP, S100A8, CD248, COL12A1, LOXL3, C17orf58, MEGF9, AHSG, WNT5B, TNC, VCAN, LAMA3, KRT1, DLG1, ZP3, CDH13, ADAMTSL2, LTBP2, SPON2, ITGB4, HTRA1, COL17A1, ADIPOQ, EMID1, GDF15, LAMB1, CRELD1, SRPX2, FMOD, AMELY, SPON1, MMP13, SERPINB12, DAG1, AEBP1, LAMC2, MFAP5, THSD4, SERPINB9, PI3, NTN1, CTSC, LRRC17, NDP, COL23A1, PXDN, OTOL1, CLEC3B, KAZALD1, OGN, ADAM11, SOST, COL11A1, MATN2, LMAN1, HAPLN2, SERPINH1, S100A9, FGF10, ADAMTS10, MMP10, CFP, FIBCD1, HAPLN3, AMBP, LRRTM3, MXRA5, DMP1, CHAD, OVGP1, SPP2, AGRN, LGALS4, HSPG2, NAV2, PHOSPHO1, A1BG, TGFB1I1, GPC3, TGFB3, LINGO2, LOX, COL3A1, GPC1, FLG, MUC2, ACTA2, ENTPD2, MUC5B, EGFL7, HPSE2, ACAN, ANGPTL7, SERPINF2, ICAM1, CHI3L1, DGCR6, EFNA5, COL24A1, LRRC32, GH1, FGL2, USH2A, PRG2, TFIP11, EPYC, COL14A1, MST1, LINGO1, SERPINA1, ZAN, VWC2, EMILIN3, HNRNPM, LINGO3, COL25A1, ANXA7, SNORC, ADAMTSL5, MMP8, WNT8A, LRIG1, CLU, TPSAB1, NID1, LAMC3, FLRT2, S100A10, ANG, MUC6
Column: mmc2.xlsx-HPA_database-Unnamed_7

Paper: PMC11625214 (part 1 of 2)
